Paper: PMC6186146
Source: Rummagene, which extracts columns of genes from supplementary tables. Genes are given as human symbols even where the study used another organism, and not in the table's order.

Column: v1.xml-Table_3-Gene
Genes (10): EZH2 FPR2 IL1B KDM6B S100A8 S100A9 TLR1 TLR2 TLR4 TLR6
